Paper: PMC12847728
Source: Rummagene, which extracts columns of genes from supplementary tables. Genes are given as human symbols even where the study used another organism, and not in the table's order.

Column: 41525_2025_Article_545.nxml-Table_1-Gene_symbol
Genes (105): CEP290, CPAP, MMUT, CPT2, NPC1, CHRNG, LINS1, AGT, SPINK5, GNPTAB, ERCC6, SLC25A20, DYM, NEB, PTS, TUBGCP6, NPHS1, GAA, WRN, SPR, MYO5B, EARS2, CYP7B1, NPHS2, ASPM, CFTR, CYP17A1, GCDH, FKRP, ADAR, ALDH3A2, AHI1, TBC1D24, BCKDHA, HERC2, SMN1, POLG, BCKDHB, LAMB3, COQ8B, ASL, MMADHC, BBS1, BBS2, KIAA0586, MCPH1, NAGLU, CHRNE, TTC21B, HBB, LAMA3, EVC2, PLA2G6, FANCA, SGSH, MKS1, DDC, PMM2, ZFYVE26, RPGRIP1L, SLC26A2, MMAB, KLHL40, STAR, HLCS, FKTN, SCN9A, DOK7, PAH, RARS2, QDPR, TTC7A, INVS, NPHP3, CPS1, EPG5, TH, RECQL4, RAD50, IDUA, HSD3B2, HBA1, CC2D2A, ACAT1, NEU1, HBA2, GALC, PRDX1, FRAS1, VPS13B, DBT, SBDS, ARSA, DYNC2H1, IQCB1, PKHD1, COLQ, AGXT, MMAA, TMEM237, TCIRG1, POR, MMACHC, BLM, NGLY1

Column: 41525_2025_545_MOESM1_ESM.pdf-0-Unnamed_0
Genes (22): ASL, CFTR, BCKDHB, CYP7B1, ATM, ACADM, ETFDH, DDC, ADAR, DNAH11, ADA2, DBT, DNAH5, CPT2, ACAT1, CPS1, CAPN3, BCKDHA, AHI1, CYP17A1, ATP7B, CEP290

Column: 41525_2025_545_MOESM1_ESM.pdf-1-GAA
Genes (22): HBB, HBA1, MMACHC, MMAA, LAMA3, LDLR, PMM2, PAH, GCDH, LAMA2, GNE, NEB, MMADHC, HLCS, PKHD1, GALC, HBA2, MMAB, POLG, GLB1, HSD3B2, MCPH1

Column: 41525_2025_545_MOESM1_ESM.pdf-2-POR
Genes (13): QDPR, SPINK5, STAR, SLC25A20, PTS, SBDS, PRDX1, TYR, SPR, USH2A, SMN1, SLC22A5, SLC25A13
